Gene lists read by software from the paper's tables and supplementary files (Rummagene). Names were converted to human gene symbols, whatever the organism studied; row order is not kept.

Genes (117): ABCB1, AHCYL2, AKT3, AQP9, ATM, BACH2, BCL2, BCL6, BST2, CA2, CALD1, CAVIN2, CCL21, CD160, CD180, CD27, CD300E, CD300LB, CD33, CD36, CD37, CD47, CD52, CD55, CD63, CD70, CD72, CD79B, CD84, CDK5, CLEC5A, CREB1, CREB5, CSF2, CSF3R, CSRP2, CXCL1, CXCR4, CYRIA, DHFR, DUSP2, EGR3, EIF4A1, ENG, ERBB3, FABP1, FCAR, FCGR1A, FCGR3A, FCN1, FCRL3, FERMT3, FGF18, FN1, FOSB, FOSL1, FST, FUT4, FYN, GNLY, GPR65, GPSM3, GZMH, GZMK, HAVCR1, HLA-DOB, HLA-E, HSD11B1, HTR2B, HVCN1, IGF1, IGF2, IGFBP5, IL10RB, IL1RN, IL21R, IL3RA, KLF5, LAIR2, LGALS1, LONRF3, MARCO, MGAM, NKG7, NOTCH3, NRP1, OGT, PDCD1LG2, PDE4B, PDPN, PILRA, PLAU, PLEK, PROK2, PTGIR, RDX, RGS1, RGS16, RNASE2, RPS9, S100A12, S100A4, S100A9, SELE, SELL, SIK1, SLC6A4, SPP1, STAT5A, TAGAP, TLR8, VIM, VNN1, VNN2, WNT5B, YBX2, ZAP70
Column: Table_1.xlsx-Sheet1-Overlapped_genes
Caption: identified. After overlapping DEGs and the immune-related genes, 117 immune-related DEGs were identified ( **Supplementary Table S1**)  Click here for additional data file

Paper: PMC8085323
